Paper: PMC6825134
Gene lists read by software from the paper's tables and supplementary files (Rummagene). Names were converted to human gene symbols, whatever the organism studied; row order is not kept.

Column: 41467_2019_12897_MOESM4_ESM.xlsx-Fig_2a-Figure_2
Caption: paper and its Supplementary Information file. The source data (included uncropped immunoblots) underlying Figs. **1**  Source Data
Genes (11): A2M, F8, NOS3, PLAT, PLAUR, PROCR, PTGIS, PTGS2, SERPINE1, TF, THBS1

Column: 41467_2019_12897_MOESM4_ESM.xlsx-Fig_2b-Figure_2; 41467_2019_12897_MOESM4_ESM.xlsx-Fig_2c-Figure_2
Caption: paper and its Supplementary Information file. The source data (included uncropped immunoblots) underlying Figs. **1**  Source Data
Genes (6): NOS3, PECAM1, SERPINE1, TF, TFPI, VWF
